Paper: PMC5555465
Gene lists read by software from the paper's tables and supplementary files (Rummagene). Names were converted to human gene symbols, whatever the organism studied; row order is not kept.

Column: 2595TableS2.xlsx-Sheet1-Table_S2_Significantly_differentially_expressed_genes_between_haplotypes_after_controlling_for_FDR
Caption: Click here for additional data file
Genes (31): HLA-DQB2 CFB GTF2H4 LY6G5C HLA-DRB1 DDR1 RPP21 HLA-DPA1 IER3 LST1 HFE PSMB8 PPP1R11 TNXB POU5F1 TRIM39 PSMB9 HLA-B RNF5 HLA-DRB5 TRIM26 HLA-C MICA HLA-DQA1 HLA-DPB1 HLA-DRA HLA-A HLA-DQA2 HLA-DOA C4A ABHD16A
